Paper: PMC6399814
Gene lists read by software from the paper's tables and supplementary files (Rummagene). Names were converted to human gene symbols, whatever the organism studied; row order is not kept.

Column: 12918_2019_688_MOESM2_ESM.xlsx-all_urine-Gene_names
Caption: Totally around **2**  Label-free data for urine-protein list of two groups with different type of autonomic regulation. (XLSX 58 kb)
Genes (202): SERPINA3 ICAM2 CD59 GGH SERPINA7 PROM1 SERPINA5 APOA4 LYVE1 SLC2A5 KNG1 ENPEP ICOSLG KRT16 FBP1 SEMG2 CD9 SULF2 FGG CTSC MMRN2 DNASE1 F11R AGRN OSCAR MXRA8 PI16 CTSA LRP2 CST3 CEACAM8 ALB DPEP1 ACP3 GNS ANPEP FN1 SECTM1 SCGB1A1 CTSB AHSG AMY1A FXYD2 GOLM1 FBLN1 ZG16B COCH SPARCL1 EGF CPQ FCGR3B HEG1 CD84 PRG2 IGLL1 AGT PIGR AZGP1 PIP BTD COL6A3 CDH1 SERPING1 C1QA CPN2 COL18A1 GC IGFBP7 MGAM XYLT1 GPRC5C MADCAM1 APOD VCAM1 CP LRG1 MUC1 GM2A APCS ARSA LYNX1 SEMG1 HSPG2 ITIH4 VTN CPVL NID1 AMY2A GLB1 GAA CTSD PTGDS CD14 ORM2 HYAL1 QPCT TTR KRT9 SERPINA6 CDHR2 ACP2 ENDOD1 MASP2 RBP4 HPX TF IL6ST COL6A1 TPP1 SDCBP ASAH1 FCN2 FLG NPC2 HP CHGB FGA APOA1 MCAM CDH15 SERPINC1 SUSD2 VASN VMO1 OLFM4 SERPINA1 COL12A1 CA1 CLEC3B NECTIN2 NAGLU CDHR5 CSTA AMBP SZT2 LGALS3BP SPP1 PVR SOD3 THY1 PSCA CHGA SIAE LAMP1 KRT2 MUC5B CD7 PGLS CSF1 ANTXR1 FGB HMCN1 DLST SOD1 SIRPB1 CTBS CUBN C5orf15 PGLYRP2 KRT1 FTL A1BG BCAM GP6 PODXL PROCR CEL KLK1 CLU NHLRC3 CSPG4 SDC4 ENO1 PCDH1 TGM4 CD248 DSC2 ROBO4 KRT5 JCHAIN FUCA1 UMOD RNASE2 QSOX1 PLD3 AXL PSAP LAIR1 PROZ PECAM1 KLK3 ORM1 CST6 CFI CD300LG HBB PIK3IP1 PRSS8 PTMA COL15A1 C1RL LCN2
